Source: Rummagene, which extracts columns of genes from supplementary tables. Genes are given as human symbols even where the study used another organism, and not in the table's order.

Genes (7): ANP32B BSCL2 CAV1 GDF3 GYS1 KIT LTBP3
Column: 1471-2164-13-733.nxml--CNV_gene
Caption: for traits of blood parameter [38], meat quality [39], fatness [40], growth [40], reproduction [41,4**2**]  Identification of potential candidate CNV genes for complex traits in the White Duroc × Erhualian F2populationANP32BBSCL2LTBP3GDF3GYS1KITCAV1

Genes (462): ABHD2 ACBD4 ADRA2B AKNA APP ATP5PF ATP6V0A1 BCKDHB BECN1 C1QL1 C1orf210 C8A C8B CACUL1 CASTOR2 CBR1 CBR3 CCDC93 CCR10 CDC20 CFAP57 CHAF1B CLDN14 CLDN23 CMSS1 CNTNAP1 COA3 COASY COL27A1 COX10 CPXM2 CXCL14 CYB5R4 DCAKD DDX18 DDX43 DESI2 DOP1A DOP1B ELOVL1 ELOVL4 EZH1 FAM177B FGF20 FGL1 FMNL1 GRK3 GXYLT2 HACD1 HAPLN3 HECTD4 HEXIM2 HMGN3 HSD17B1 HTR1B IBTK IRAK1BP1 JAM2 KHDC1L KIF18B LCA5 LGSN MAP3K14 ME1 MED8 MFGE8 MICU3 MLX MORC3 MSR1 MTMR7 MYO18B NAGLU NCALD NECTIN2 NELFA NKX2-6 NKX3-1 NME8 NMT1 NSD2 OR13C8 OR13F1 OR52D1 OR52J3 OR52W1 OR5AN1 OR5C1 OR5F1 OR5H1 OR5H14 OR5H15 OR5H2 OR5H6 OR5K3 OR5K4 OR5M8 OR5T2 OR5V1 OR6C1 OR6C2 OR6C4 OR6C6 OR6C65 OR6C68 OR6C75 OR6C76 OR7D4 OR8H1 OR8H2 OR8H3 OR8I2 OR8J1 OR8J3 OR8K3 OR8K5 OR8U3 OR9G1 OR9G4 ORM1 ORM2 OSM OTOP1 OXSM P4HA2 PABPN1 PACSIN2 PAFAH1B3 PAH PALM2AKAP2 PAM16 PARD3B PARS2 PAXIP1 PCDHB11 PCDHB12 PCDHB15 PCDHGA1 PCDHGA10 PCDHGA12 PCDHGA2 PCDHGA3 PCDHGA6 PCDHGA7 PCDHGA9 PCDHGB4 PCDHGB6 PCDHGB7 PCM1 PCNX3 PCSK9 PDGFRL PELI2 PER1 PFDN4 PGA3 PGA4 PGA5 PGF PGM3 PHIP PIBF1 PIGL PIH1D1 PIP5KL1 PITHD1 PLCD3 PLCXD2 PLEKHA4 PLEKHH3 PLEKHM1 PLEKHN1 PLRG1 PLXNA2 PNKP PNLIP PNLIPRP3 PNPLA8 POLA2 POLN POLR1D POLR2G POP1 PPARA PPFIA3 PPP1R15A PPP1R16A PPP1R3E PPP2R2C PPP3CA PPY PRAG1 PRKCE PRKN PRKRIP1 PRLHR PRMT1 PRND PRNP PROX2 PRR19 PRRG2 PRSS35 PSAT1 PSMB5 PSMC3 PSMC3IP PSMD1 PTBP3 PTGDR PTH2 PTPMT1 PTPRC PTPRN PUSL1 PVR PWWP2B PXMP4 QRICH2 RAB11FIP4 RAB3GAP2 RALGPS1 RAMP2 RAP1GAP2 RAPSN RASSF1 RASSF2 RCN3 RELN REM1 RETREG3 RFWD3 RGP1 RIN3 RIPPLY2 RND3 RNF157 RNF215 RNF222 RNF4 RNF6 ROM1 RPL14 RPL26 RPL3 RPRML RPS11 RPS12 RPS5 RPS6KL1 RRAS RRP15 RUSC2 RUVBL2 RWDD1 RWDD2A RXFP2 SAMD5 SARDH SCAF1 SCCPDH SCGB1A1 SCGB1D1 SCGB1D2 SCGB1D4 SCGB2A1 SCGB2A2 SCYL1 SDF4 SERINC2 SERPINA3 SERPINB8 SERPINE2 SESN1 SETD4 SF3A1 SFMBT2 SGCZ SGMS2 SGTB SH2B2 SH2D3C SH3BGRL2 SHMT2 SIPA1 SIT1 SLC15A5 SLC17A7 SLC18B1 SLC22A17 SLC25A37 SLC25A45 SLC2A14 SLC2A3 SLC2A8 SLC35F1 SLC39A12 SLC39A13 SLC3A2 SLC7A2 SLC9A9 SLITRK5 SMC5 SMYD3 SNAP91 SNRNP70 SNRPD3 SNX9 SOST SOX3 SOX6 SPATA17 SPATA32 SPG21 SPI1 SPIRE1 SPOPL SPPL2C SRRD ST6GALNAC2 ST6GALNAC6 STK24 STK32B STK32C STMN4 STT3B STX18 STX5 STX7 SUSD1 SYNDIG1 SYNJ1 SYNJ2 SYT1 SYVN1 SZT2 TAAR1 TAAR2 TAAR5 TAAR6 TAAR8 TAF6L TAF7 TAOK1 TAS2R9 TBC1D17 TBC1D19 TBC1D22A TBC1D7 TBC1D8 TCERG1L TENM2 TENT5A TESK1 TGFB2 THG1L THRB THTPA TIE1 TIGD3 TLE1 TLK2 TLN1 TMC1 TMEM115 TMEM125 TMEM126A TMEM126B TMEM145 TMEM167A TMEM223 TMEM239 TMEM61 TMPRSS2 TNFRSF18 TNFRSF4 TNS3 TONSL TP53I13 TPBG TPM2 TRAFD1 TRHDE TRIB3 TRIM14 TRIM35 TRMT11 TRPM3 TRPM4 TRPV2 TSKS TTC22 TTC4 TTC7B TTC9C TTK TTLL1 TTLL12 TUBG1 TUBG2 TULP2 TUSC2 TUSC3 TUT1 TXNRD2 UAP1 UBD UBE2E2 UBE2F UBE2J2 UBE3D UBXN1 UBXN4 UFD1 UMODL1 UNC5C USP18 USP20 USP24 VAMP2 VAT1L VAV2 VNN1 VNN2 VPS16 VPS37A VPS8 VWCE WDR5 WDR74 WNK4 WNT11 WRNIP1 WSCD1 XPO7 XRCC4 XRN2 YLPM1 YME1L1 ZBTB3 ZC3H13 ZCCHC17 ZDHHC2 ZFP37 ZFP42 ZFP57 ZFPM2 ZFYVE28 ZIC5 ZMYND8 ZNF132 ZNF341 ZNF462 ZNF584 ZNF619 ZNF621 ZNF79 ZNHIT3 ZNRD2 ZRANB3 ZSWIM5 ZZZ3
Column: 1471-2164-13-733-S5.xls-Table_S4-Unnamed_11
Caption: the detected CNVRs. A total of 1,764 transcripts were annotated within 320 out of **5**  Additional file 5Table S4. 1,055 well annotated genes located within the identified CNV regions. The 634 genes marked by * are also the copy number variable genes in human  Click here for file

Paper: PMC3543711
